Gene lists read by software from the paper's tables and supplementary files (Rummagene). Names were converted to human gene symbols, whatever the organism studied; row order is not kept.

Genes (8): CIMAP1D, KIF7, KIF9, KLC3, NHLRC4, SALL1, SMIM45, ZKSCAN2
Column: CAM4-10-5998.nxml--Gene_symbol
Caption: method. Univariate Cox proportional hazards regression analysis was performed on these 1464 genes and **2**  Overall information of the nine prognostic genes in our signatureKLC3LINC00634NHLRC4C11orf45ZKSCAN2KIF9KIF7SALL1ODF3L2

Paper: PMC8419765
